Gene lists read by software from the paper's tables and supplementary files (Rummagene). Names were converted to human gene symbols, whatever the organism studied; row order is not kept.

Genes (45): PPRC1 OR1L1 ARMH3 ACSM1 YPEL5 TRAM2 OR5B17 S100Z GTF3C1 VWA3A PDZD9 SMC3 ACSM5 APBB2 LBH AGTR1 KLHL29 GFRAL GPR139 TMEM14A MYH14 CRHBP MAN2A1 MOSMO UMOD ACSM2B PDILT GSTA2 AGGF1 KATNIP PFN2 TMEM132E ZNF814 LDB1 IZUMO2 KLRC1 OR1B1 HMGCLL1 ATAD2B HPS6 UQCRC2 RBM20 DUSP5 OR1L3 IL21R
Column: 41598_2022_6567_MOESM3_ESM.xlsx-acetic_acid-Unnamed_1
Caption: are presented in Table 2. Manhattan plots and QQ plots are provided in Figs. S**3**  Supplementary Information 3

Genes (15): AMN ZNF583 CA4 SLC28A3 ARL8B KLHL31 TRAF3 SERPINE3 ZNHIT3 CDC42BPB USP32 MYO19 INTS6 EDEM1 ZNF667
Column: 41598_2022_6567_MOESM3_ESM.xlsx-citric_acid-Unnamed_1
Caption: are presented in Table 2. Manhattan plots and QQ plots are provided in Figs. S**3**  Supplementary Information 3

Genes (23): CACNG2 CEP95 POLG2 IGHMBP2 BICD1 CPT1A PECAM1 LRP5 CHKA PPP6R3 KMT5B PVALB IFT27 MRGPRF HHAT TCIRG1 NDUFS8 MRPL21 CDH8 DDX5 MILR1 ALDH3B1 PERP
Column: 41598_2022_6567_MOESM3_ESM.xlsx-choline-Unnamed_1
Caption: are presented in Table 2. Manhattan plots and QQ plots are provided in Figs. S**3**  Supplementary Information 3

Genes (22): RARB CHRM5 AVEN PGM5 TMEM252 OR5M11 WDR27 SLC11A1 PNKD CATIP OR5M3 UBAC2 PHF10 ST18 TIAM1 KATNBL1 VIL1 OR5AR1 CTDSP1 INPP4B EMC7 USP37
Column: 41598_2022_6567_MOESM3_ESM.xlsx-D-glucose-Unnamed_1
Caption: are presented in Table 2. Manhattan plots and QQ plots are provided in Figs. S**3**  Supplementary Information 3

Genes (9): PINX1 EIF5 TREH MARK3 SOX7 SEM1 AQP9 DDX6 PHLDB1
Column: 41598_2022_6567_MOESM3_ESM.xlsx-glycine-Unnamed_1
Caption: are presented in Table 2. Manhattan plots and QQ plots are provided in Figs. S**3**  Supplementary Information 3

Genes (26): RAB23 CCDC88C ZNF451 SNX31 ANKRD46 KCNK17 TJP2 CPEB4 JADE2 PPP4R3A LOX THRB NSG2 PTS KIF6 DGKG FSTL4 KCNK16 BCO2 STOX2 SRFBP1 WIPF1 SEC24A BAG2 SAR1B CDK14
Column: 41598_2022_6567_MOESM3_ESM.xlsx-glycerol-Unnamed_1
Caption: are presented in Table 2. Manhattan plots and QQ plots are provided in Figs. S**3**  Supplementary Information 3

Genes (20): BTLA OR6C75 MFHAS1 SSPN ITPR2 DAB1 CD200R1L GTPBP8 HS6ST3 RMP64 GPA33 CCDC80 STYXL2 SIDT1 ATG3 SPICE1 FRMD5 FGF12 SLC35A5 BOC
Column: 41598_2022_6567_MOESM3_ESM.xlsx-lysine-Unnamed_1
Caption: are presented in Table 2. Manhattan plots and QQ plots are provided in Figs. S**3**  Supplementary Information 3

Genes (20): AQP9 SGCD FCHO2 CUX2 CD247 FBXO21 HNF1A MACF1 TMEM171 OASL NOS1 PYGO1 NEDD4 SPPL3 NPFFR2 PLSCR1 POU2F1 ACACB PRTG FOXN4
Column: 41598_2022_6567_MOESM3_ESM.xlsx-L-lactic_acid-Unnamed_1
Caption: are presented in Table 2. Manhattan plots and QQ plots are provided in Figs. S**3**  Supplementary Information 3

Genes (30): KCNJ2 KCTD15 STAB2 HMGB1 GSX1 ZNF236 SLC49A4 CNDP2 DIPK1C CHST8 GALR1 CYB5A NUP50 GAS7 KCNJ16 PHF21B MBP TDG RAB3C DNER NTN1 HSP90B1 CDX2 PRL PDX1 ZNF516 GLT8D2 SEMA5B RIMS1 NT5DC3
Column: 41598_2022_6567_MOESM3_ESM.xlsx-pyruvic_acid-Unnamed_1
Caption: are presented in Table 2. Manhattan plots and QQ plots are provided in Figs. S**3**  Supplementary Information 3

Genes (47): OTUD3 PTGS1 LHX6 DHX36 ZBTB26 NDUFA8 PLA2G5 AGTR1 MRRF RYR2 OR1J2 OR1N2 PFN2 OR1B1 PLA2G2E ZIC4 GYG1 TMCO4 RNF186 RAB28 OR1N1 OR1L1 RNF13 NKX3-2 RBM18 PLA2G2A SRSF5 RBM47 GPR149 ZIC1 RC3H2 SPRED2 OR1Q1 ACTR2 SMOC1 APBB2 BOD1L1 ZNF814 OR1L3 ZBTB6 RABGAP1 MORN5 PDCL HLTF NSUN7 ARHGEF26 SLC10A1
Column: 41598_2022_6567_MOESM3_ESM.xlsx-succinic_acid-Unnamed_1
Caption: are presented in Table 2. Manhattan plots and QQ plots are provided in Figs. S**3**  Supplementary Information 3

Genes (17): SRFBP1 CSN2 CSN1S1 PGM2 NTRK2 RNASE6 SULT1E1 ANXA3 CDH13 TRAF3 AMN COL12A1 FRAS1 RNASE4 LOX RNASE1 CDC42BPB
Column: 41598_2022_6567_MOESM3_ESM.xlsx-3-hydroxybutyric_acid-Unnamed_1
Caption: are presented in Table 2. Manhattan plots and QQ plots are provided in Figs. S**3**  Supplementary Information 3

Genes (22): L3HYPDH UMODL1 ACSL1 ALDH3B1 CHKA PRIMPOL ZBTB21 KMT5B PPP2R5E IRF2 DNAJC6 ENPP6 NDUFS8 LUZP2 STOX2 LEPROT MAML2 RAB38 TCIRG1 RTN1 CENPU JKAMP
Column: 41598_2022_6567_MOESM3_ESM.xlsx-creatinine-Unnamed_1
Caption: are presented in Table 2. Manhattan plots and QQ plots are provided in Figs. S**3**  Supplementary Information 3

Genes (13): PPP3CC CAMK2B MYO16 TRIM24 SORBS3 SVOPL DDX56 NPC1L1 NUDCD3 PDLIM2 CCAR2 UBE2E2 ATP6V0A4
Column: 41598_2022_6567_MOESM3_ESM.xlsx-L-glutamine-Unnamed_1
Caption: are presented in Table 2. Manhattan plots and QQ plots are provided in Figs. S**3**  Supplementary Information 3

Genes (26): GRIK4 TMEM43 SCN3B SMYD3 MARCHF1 ZNF202 PLA2G2A OTUD3 GRAMD1B CCDC92 PLA2G2E DNAH10 NEFM XPC PLIN2 LUZP2 DENND4C CHCHD4 WNT7A COQ2 RGL1 HAUS6 KIF26B DOCK5 NEFL MCTP2
Column: 41598_2022_6567_MOESM3_ESM.xlsx-methanol-Unnamed_1
Caption: are presented in Table 2. Manhattan plots and QQ plots are provided in Figs. S**3**  Supplementary Information 3

Paper: PMC8888742
